Gene lists read by software from the paper's tables and supplementary files (Rummagene). Names were converted to human gene symbols, whatever the organism studied; row order is not kept.

Genes (16): CCL3, CCL4, CCL4L2, GIMAP7, GNLY, GZMA, HCST, IFITM1, IFITM2, ISG20, KLF6, MT-CO1, NFKBIA, NKG7, PRF1, ZFP36L1
Column: media-2.xlsx-Supplemental_Table_2-Supplemental_Table_2_Differential_gene_expression_in_GITR
Caption: a total of 236,483 single cells with an average of 5,630 cells per sample (**Supplemental Table 1**)

Genes (15): CCL3, CCL4, CST7, CTSW, GNLY, GZMA, GZMB, GZMH, GZMK, IFNG, KLRB1, KLRD1, KLRK1, NKG7, PRF1
Column: media-2.xlsx-Supplemental_Table_3-Supplemental_Table_3_Gene_signatures_for_cytotoxic_effectors
Caption: a total of 236,483 single cells with an average of 5,630 cells per sample (**Supplemental Table 1**)

Genes (28): AKAP5, CCL3, CD27, CD7, CSF1, CTLA4, CXCL13, DGKH, ENTPD1, FAM3C, GALNT1, GBP2, HAVCR2, IFNG, ITGAE, KIR2DL4, LAG3, LYST, PAG1, PDCD1, PHLDA1, PTMS, RAB27A, RDH10, SNAP47, TNFRSF1B, TNFRSF9, TNS3
Column: media-2.xlsx-Supplemental_Table_3-Unnamed_1
Caption: a total of 236,483 single cells with an average of 5,630 cells per sample (**Supplemental Table 1**)

Genes (55): ACTB, B2M, CCL5, CD3D, CD3E, CD52, CD74, CORO1A, COTL1, CREM, CST7, CYBA, FTH1, GIMAP7, GMFG, GZMA, GZMB, GZMK, H4C3, HCST, HLA-DPA1, HLA-DPB1, HSPE1, IFITM1, IL32, IL7R, LIMD2, LSP1, MT-ATP6, MT-ATP8, MT-CO2, MT-CYB, MT-ND1, MYL12A, NKG7, PFN1, PLAAT4, PRF1, PSMB9, RAC2, RPL26, RPL36, RPL36A, RPL37, RPL37A, RPL38, RPL39, RPS21, RPS27, RPS29, S100A4, S100A6, SH3BGRL3, SYTL3, ZFP36
Column: media-2.xlsx-Supplemental_Table_4-Supplemental_Table_4_Differential_gene_expression_in_TIGIT
Caption: a total of 236,483 single cells with an average of 5,630 cells per sample (**Supplemental Table 1**)

Genes (44): ACTB, CD7, CD74, CLIC1, CREM, CXCL13, CYBA, DUSP4, EID1, ETS1, H3-3A, HMGB1, IL32, JUNB, LTB, MT-ATP8, MT-CO2, MT-CO3, MT-CYB, MT-ND1, MT2A, PFN1, PLAAT4, RGS1, RPL26, RPL36, RPL36A, RPL37, RPL37A, RPL38, RPS21, RPS27, RPS29, S100A4, S100A6, SEC61G, SH3BGRL3, SMCHD1, SQSTM1, SYTL3, TAGLN2, TMA7, TMSB4X, ZFP36
Column: media-2.xlsx-Supplemental_Table_5-Supplemental_Table_5_Differential_gene_expression_in_TIGIT
Caption: a total of 236,483 single cells with an average of 5,630 cells per sample (**Supplemental Table 1**)

Genes (31): ATP5F1D, ATP5ME, ATP5MF, ATP5MK, CD7, CST7, CTLA4, CYBA, DUSP4, EEF1B2, ETS1, IFITM1, ITM2B, LTB, MT-ATP8, MT-ND1, MT1X, MT2A, PAK2, PMAIP1, RPL26, RPL37, RPL37A, RPL38, RPL39, RPS21, RPS29, TMA7, TMEM258, TNFRSF4, UCP2
Column: media-2.xlsx-Supplemental_Table_6-Supplemental_Table_6_Differential_gene_expression_in_TIGIT
Caption: a total of 236,483 single cells with an average of 5,630 cells per sample (**Supplemental Table 1**)

Genes (42): ANXA2, AOC1, CAPG, CCL17, COTL1, CREM, CXCL16, CXCL8, CYBA, ETV3, FSCN1, GPR65, GSTP1, HMGN2, HMGN3, HSPE1, IL2RA, IL32, MARCKSL1, MT-ATP6, MT-ATP8, MT-CO1, MT-CO2, MT-CO3, MT-CYB, MT-ND1, MT-ND2, MT-ND4, MT-ND5, MTHFD2, NFE2L2, NR4A3, P2RY10, PPA1, RAMP1, RPL26, RPL36A, RPL37, SH3BGRL3, SLC25A3, TUBA1A, YWHAB
Column: media-2.xlsx-Supplemental_Table_7-Supplemental_Table_7_Differential_gene_expression_in_TIGIT
Caption: a total of 236,483 single cells with an average of 5,630 cells per sample (**Supplemental Table 1**)

Paper: PMC10054933
